Paper: PMC11563688 (part 6 of 11)
Gene lists read by software from the paper's tables and supplementary files (Rummagene). Names were converted to human gene symbols, whatever the organism studied; row order is not kept.

Column: jci-134-173448-s014.xlsx-IC8-gene
Genes (2073): AAK1 ABCC1 ABCC5 ABCC9 ABHD12 ABHD14A ABHD18 ABI2 ABI3BP ABL1 ABLIM1 ABRACL ACAA2 ACACA ACADM ACAT1 ACBD5 ACE ACIN1 ACKR3 ACO2 ACOX3 ACSL3 ACSL4 ACTA2 ACTB ACTG1 ACTG2 ACTR2 ACTR3 ACVR1 ACVR1B ACVRL1 ADAMTS1 ADAMTS10 ADAMTS2 ADAMTS5 ADCY6 ADCY7 ADD3 ADGRA3 ADGRD1 ADGRE1 ADGRL2 ADIPOR1 ADM ADSS1 ADSS2 AEN AFG2A AFG3L2 AGA AGFG2 AGO2 AGO4 AGPAT4 AGPAT5 AGPS AHCTF1 AHNAK AIDA AIF1 AIG1 AK1 AK2 AK3 AKAP12 AKAP9 AKIRIN2 AKR1A1 ALDH18A1 ALDH3A1 ALDOA ALG5 ALKBH5 ALOX5AP AMMECR1 AMN1 AMOTL1 AMOTL2 AMPD2 AMZ2 ANAPC2 ANAPC5 ANG ANGPTL2 ANGPTL7 ANKHD1 ANKRD10 ANKRD17 ANKRD44 ANLN ANO6 ANP32A ANTKMT ANTXR1 ANXA11 ANXA3 APBA1 APOBEC1 APPBP2 APPL1 APRT AQP1 AR ARAF ARAP2 ARFGAP2 ARFGEF1 ARFGEF2 ARHGAP15 ARHGAP20 ARHGAP21 ARHGAP32 ARHGAP6 ARHGDIA ARHGEF10 ARHGEF18 ARHGEF6 ARHGEF7 ARID1A ARID2 ARIH1 ARL2 ARL5B ARL6IP1 ARL6IP4 ARMCX1 ARMCX2 ARNT ARPC2 ARPC5 ARPC5L ARRDC3 ARRDC4 ARSK ASAH1 ASB3 ASCC3 ASPA ASPH ASPM ASPN ATAD2 ATAD5 ATE1 ATF1 ATF3 ATF5 ATG10 ATG16L2 ATG4B ATOX1 ATP1A1 ATP1A2 ATP2A3 ATP5F1A ATP5F1D ATP5MC2 ATP5MK ATP6V0A2 ATP6V1B2 ATP6V1C1 ATP6V1D ATP6V1E1 ATP8B1 ATPAF1 ATR ATRX ATXN10 ATXN2 AURKAIP1 AURKB AUTS2 AXL B3GAT3 B4GALT6 BACE1 BACH1 BAD BAG1 BAG3 BAMBI BANF1 BANK1 BANP BASP1 BAX BAZ2A BCAP31 BCAS2 BCL2L2 BCL7A BCL9 BCLAF1 BDP1 BET1 BEX3 BHLHE40 BLOC1S6 BLTP3B BMPR1B BMPR2 BNIP3 BOD1L1 BOK BPNT2 BRCA2 BRD3 BRF1 BSDC1 BTBD2 BTBD7 C1GALT1 C1GALT1C1 C1QA C1QB C1QC C1QTNF1 C1QTNF2 C3 C4B C5AR1 C7 CACNB3 CALCRL CALHM2 CALR CALU CAMLG CAMSAP1 CAPG CAPN1 CAPNS1 CARD19 CARM1 CARMIL1 CASP8AP2 CAST CAVIN1 CAVIN3 CBFA2T3 CBFB CBL CBX4 CBX5 CBX6 CCDC107 CCDC12 CCDC3 CCDC32 CCDC86 CCDC90B CCDC93 CCL2 CCL24 CCL25 CCL3 CCL4 CCL8 CCN1 CCN2 CCND1 CCND2 CCNG1 CCNT2 CCR1 CCR2 CCSER2 CCT2 CCT8 CD163 CD248 CD302 CD36 CD44 CD72 CD74 CD83 CDC123 CDC14B CDC37 CDC42SE1 CDC45 CDC50A CDC5L CDH11 CDH13 CDK1 CDK11B CDK16 CDK2AP2 CDK6 CDK8 CDK9 CDKL5 CDKN1A CDKN1B CDKN2C CDON CDV3 CEBPZOS CELF1 CELF2 CENPA CENPF CENPM CEP164 CEP290 CETN2 CFB CFDP1 CFH CFL2 CFP CHD2 CHD3 CHD6 CHD8 CHML CHMP5 CHST12 CHTF8 CHUK CIAO2A CIAO2B CIAPIN1 CIB1 CIC CIRBP CIRSR CISD2 CITED2 CKAP2L CKAP5 CKB CKLF CKS1B CKS2 CLASP2 CLCN4 CLDN10 CLDND1 CLEC11A CLEC16A CLEC5A CLIC1 CLIC4 CLSTN1 CLTB CMC1 CMIP CMKLR1 CMPK1 CMTM4 CNDP2 CNEP1R1 CNN1 CNN2 CNPPD1 CNPY2 CNTN6 COA3 COA8 COL12A1 COL15A1 COL18A1 COL1A1 COL3A1 COL4A1 COL4A3 COL4A4 COL4A5 COL4A6 COL5A2 COL6A3 COLEC12 COLGALT1 COMMD3 COMP COMT COP1 COPB1 COPE COPS8 COQ7 COQ8B CORO1A COTL1 COX17 COX6A1 COX7A2 COX7B COX7C CPEB4 CPED1 CPOX CPQ CPT1C CPXM1 CRACR2B CRAMP1 CRAT CREB3L2 CREB5 CREBRF CREG1 CRIP1 CRIPT CRLF3 CRTC3 CRYAB CS CSF2RA CSF2RB CSK CSNK1D CSNK1G1 CSNK2A1 CSPG4 CSRNP1 CSRP2 CST3 CSTB CTBP1 CTDSPL CTDSPL2 CTSA CTSD CTSZ CTTNBP2NL CUEDC2 CUL4A CWF19L2 CXCL1 CXCL12 CXCL16 CXCL2 CXXC1 CYB5A CYB5R3 CYC1 CYFIP1 CYGB CYP1B1 CYS1 CYSLTR1 CYTL1 DAG1 DAPK2 DAZAP1 DBI DBN1 DBP DCLRE1C DCPH1 DCTN4 DCTN5 DCTN6 DCXR DDB1 DDHD2 DDIT4 DDOST DDT DDX10 DDX27 DDX39A DDX42 DEGS1 DENND2A DENND4C DGCR2 DGKA DGKD DHFR DHRS3 DHRS7 DHX8 DIAPH2 DIAPH3 DIO2 DKK3 DLGAP5 DNAAF2 DNAJA1 DNAJA2 DNAJA3 DNAJB12 DNAJC11 DNAJC13 DNAJC15 DNAJC19 DNAJC3 DNAJC30 DNAJC4 DNAJC5 DNAJC7 DNASE1L1 DNLZ DNMT3A DNTTIP2 DOCK11 DOCK2 DOCK4 DOCK8 DPEP1 DPEP2 DPT DPY19L1 DRAM1 DRAM2 DSEL DSP DST DSTN DTL DTNA DTX3L DUSP1 DUSP3 DUT DVL1 DVL3 DXO DYNC1I2 DYNLT3 DZIP1 DZIP1L EAPP ECH1 ECM1 ECM2 EDN1 EED EEF1AKMT1 EEF1D EEF1G EFEMP2 EFHD1 EFHD2 EFR3A EGFL7 EHD4 EHMT1 EHMT2 EI24 EIF2A EIF2AK1 EIF2AK2 EIF2B2 EIF2S1 EIF3A EIF3E EIF3G EIF3I EIF3K EIF3M EIF4A2 EIF4B EIF4E2 EIF5 EIF5B ELAVL1 ELF1 ELK3 ELMOD2 ELN ELOVL5 EMB EMC2 EMC6 EMC7 EMCN EMD EMILIN1 EMP2 ENDOG ENOPH1 ENOX2 ENPP3 ENTPD2 EP300 EPHX1 EPSTI1 ERBIN ERC1 ERF ERGIC3 ERMP1 ESCO2 ESD ESYT1 ESYT2 ETFA ETFB ETS2 EVC2 EVI5 EXOC6B EXOC7 EXOSC4 EXOSC8 EXTL3 F11R F13A1 F2R FABP4 FAM111A FAM120A FAM133B FAM135A FAM13C FAM199X FAM20C FAM220A FAM222B FAM3A FAM8A1 FARSB FBL FBLN1 FBLN2 FBN1 FBXL12 FBXO22 FBXO9 FBXW11 FCGRT FCHSD2 FECH FERMT3 FGF2 FGFRL1 FHL1 FHL2 FHL3 FIBIN FILIP1L FIS1 FKBP2 FKBP4 FKBP5 FKBP7 FKBP9 FLI1 FLNB FLNC FLOT1 FMNL3 FN1 FNDC1 FNDC3B FNDC4 FNTA FOS FOXJ3 FOXK1 FRMD6 FRY FRYL FSTL1 FTL FUNDC2 FURIN FUZ FXYD2 FXYD5 FYCO1 FZD1 FZD2 G0S2 GABARAPL1 GABARAPL2 GABRA3 GADD45B GADD45G GALNT1 GALNT15 GAMT GAPVD1 GAS1 GATAD2A GCC2 GCFC2 GCN1 GDA GDE1 GDF10 GDF15 GEM GFPT1 GFPT2 GID8 GIGYF1 GINS2 GJA1 GKAP1 GLIPR1 GLIPR2 GLOD4 GLRX2 GLT8D2 GLTP GM2A GMDS GMPPB GMPS GNA11 GNAI2 GNAI3 GNAQ GNAS GNL3 GOLGA2 GOLGA4 GOLGA7 GOLPH3 GPATCH2 GPBP1 GPBP1L1 GPM6B GPX1 GPX3 GPX7 GRB10 GRB14 GRINA GRIPAP1 GRK3 GRK5 GRPEL1 GSE1 GSKIP GSN GTF2B GTF2H5 GTPBP4 GUCY1A1 GUSB GXYLT2 GYG1 H1-10 H1-2 H1-4 H2AJ H2AX H2AZ1 H2AZ2 H3-3B H4C4 HACD3 HACD4 HAUS2 HCFC1R1 HCFC2 HDDC2 HDGF HEBP1 HEBP2 HELLS HELZ HERC1 HES1 HES6 HEXA HEY1 HHIP HIF1A HIGD1A HIPK1 HIPK3 HLF HMGB2 HMGN1 HMGN2 HMMR HMOX1 HMOX2 HNRNPA1 HNRNPAB HNRNPF HOOK3 HOXB4 HOXB5 HPGD HPGDS HSD17B12 HSP90AA1 HSP90B1 HSPA1A HSPA1B HSPA2 HSPA5 HSPB7 HSPG2 HTRA2 HTT HUWE1 HYPK ID1 ID2 ID3 IDE IDH3B IER3 IER5 IFI30 IFITM3 IFNAR1 IFNGR2 IGF1 IGF1R IGFBP5 IGFBP6 IKBKB IKZF1 IL16 IL17RC IL1B IL21R INF2 ING1 ING4 INHBB INKA1 INMT INO80C INO80E INPP5F INSIG1 INSR INTS6L IP6K1 IPO5 IPO8 IQGAP2 IRAK3 IRAK4 ISCA2 ISG15 ITGA1 ITGA8 ITGA9 ITGAV ITGB3 ITGBL1 ITIH4 ITPR1 ITPR2 IVD JAGN1 JARID2 JDP2 JKAMP JUND KANSL3 KARS1 KAT2B KAT6B KATNBL1 KAZALD1 KBTBD11 KCNE4 KCNJ8 KCNK6 KCTD10 KCTD18 KCTD20 KDELR3 KDM5A KDM5B KDM5C KDM6B KEAP1 KIF11 KIF13B KIF18A KIF1B KIF20A KIF22 KIF2A KIF3A KIRREL1 KLF10 KLF4 KLF6 KLF9 KLHDC2 KLHL13 KLHL18 KLHL20 KMT2A KMT2C KMT5A KNOP1 KNSTRN KPNA4 KREMEN1 KRR1 KRTCAP2 L3HYPDH LAIR1 LAMA2 LAMB1 LAMC1 LAMC3 LAMTOR5 LARGE1 LARS2 LAS1L LBH LCORL LCP1 LCP2 LDHA LEFTY1 LEPROTL1 LGALS3 LGALS9 LGI2 LGMN LGR6 LHFPL2 LIMA1 LIMCH1 LIMS1 LITAF LLGL1 LMAN1 LMAN2L LMCD1 LMF2 LMNB1 LMNB2 LNPEP LONP2 LOXL1 LPAR6 LPIN2 LPL LPP LRCH3 LRP3 LRP6 LRRC17 LRRC45 LRRC47 LRRC49 LRRC57 LRRC58 LRRC59 LRRFIP2 LRRK1 LRWD1 LSAMP LSM1 LSM12 LSM14A LSM14B LSM3 LSM7 LSP1 LTBP4 LTC4S LUC7L2 LUM LUZP1 LY6E LY6S LY86 LY96 LYN LYNX1 LYPLA2 LYST LYVE1 LZTR1 LZTS2 MAFB MAGED1 MAGEH1 MAGI3 MAGOH MAK16 MAML1 MAN1C1 MAN2A2 MANF MAP1B MAP1LC3A MAP2K7 MAP3K7CL MAP3K8 MAPK8IP1 MAPK9 MAPKAPK2 MAPKBP1 MARCHF5 MARCKSL1 MARF1 MAST4 MAT2B MATN2 MBD4 MBNL1 MBOAT1 MBTD1 MCAM MCEE MCL1 MCM3 MCM7 MCOLN1 MCTP1 MCU MDGA1 MED13 MED28 MED30 MED31 MEDAG MEIS1 MEIS2 METRNL METTL1 METTL23 METTL25B METTL5 MEX3B MFAP2 MFAP3 MFAP4 MFAP5 MFF MFGE8 MFN2 MFSD1 MFSD11 MGAT4B MGRN1 MICAL2 MICU1 MINDY3 MKI67 MKKS MLH1 MLLT10 MLYCD MMD MME MMP12 MMP14 MMP16 MMP19 MMP2 MMP3 MMP9 MMS19 MOB2 MOB4 MOSMO MOSPD2 MPC2 MPDZ MPEG1 MPP1 MR1 MRC1 MRC2 MRPL14 MRPL16 MRPL17 MRPL2 MRPL23 MRPL28 MRPL42 MRPL48 MRPL52 MRPL54 MRPL55 MRPL57 MRPS15 MRPS17 MRPS18B MRPS18C MRPS21 MRPS26 MRPS30 MRPS33 MRPS6 MRPS7 MS4A7 MSI2 MSL2 MSRB1 MTA2 MTARC2 MTCH1 MTMR6 MTX2 MUSTN1 MVB12A MXD3 MXRA7 MYADM MYC MYCBP2 MYH10 MYH9 MYL12B MYL9 MYLK MYLK4 MYO1C MYO5A MYO9B MYOCD MYOF MYSM1 N4BP1 N4BP2L2 NAA30 NAB1 NAB2 NABP1 NAF1 NAMPT NAPEPLD NARS1 NAV2 NBEA NBL1 NBR1 NCAPD3 NCF1 NCF2 NCOA2 NCOA3 NCOA7 NCOR1 NCSTN NDUFA10 NDUFA11 NDUFA6 NDUFA8 NDUFA9 NDUFB10 NDUFB6 NDUFB7 NDUFB8 NEDD9 NENF NEO1 NET1 NEU1 NEXN NF2 NFAT5 NFATC1 NFE2L2 NFIC NFKBIA NFKBID NFYA NHERF2 NHP2 NHS NID2 NINJ1 NIP7 NIPA2 NIPSNAP2 NKTR NLK NMI NMT1 NMT2 NNT NOC2L NOL12 NOSIP NOX4 NPAS2 NPEPPS NPM1 NPNT NPR2 NPY1R NR1H2 NR2C2 NR2F1 NR4A1 NR4A2 NR4A3 NRDE2 NRK NRM NRP1 NSA2 NSD1 NSD2 NSMCE4A NSRP1 NSUN2 NT5M NTF3 NTPCR NTRK2 NTRK3 NUAK1 NUCB1 NUCKS1 NUCLEOLIN NUDT16 NUFIP2 NUMA1 NUMB NUP43 NUP88 NUPR1 NUSAP1 NXPH1 NYNRIN ODC1 ODF2L OGDH OGN OLFML2B ORC6 OSBPL5 OSGEP OST4 OSTC OTUD4 OTUD5 OTUD6B OTULIN OTULINL P2RX7 P3H3 P4HA1 P4HB PACSIN2 PAFAH1B1 PAFAH1B2 PAMR1 PAN3 PAQR6 PARD3 PARK7 PARL PARP12 PARP14 PARP3 PARP8 PAXBP1 PBK PBX1 PCBP1 PCBP4 PCDH7 PCDHGA12 PCGF5 PCID2 PCIF1 PCK2 PCM1 PCMTD1 PCMTD2 PCNA PCNT PCNX1 PCOLCE PCOLCE2 PCYOX1 PCYT1A PDAP1 PDCD2 PDCL3 PDE10A PDE3B PDE4B PDE4D PDE5A PDGFA PDGFRA PDGFRL PDHA1 PDIA4 PDK3 PDLIM5 PDLIM7 PDPN PDS5A PDZD2 PDZD8 PEAK1 PEDS1 PEX5L PF4 PFDN5 PFDN6 PFN2 PGAP1 PGM3 PGRMC1 PGS1 PHC2 PHF14 PHF3 PHKB PHKG1 PHLDA1 PHLDA3 PHLDB1 PHTF1 PI15 PICALM PIGA PIGC PIGX PIKFYVE PIM1 PIN1 PINK1 PIP4K2A PIP4K2C PIP4P1 PIP5K1C PITPNM2 PKD1 PKD2 PKM PLA2G15 PLAUR PLBD2 PLCB1 PLCB4 PLCD1 PLCL1 PLD1 PLD3 PLD4 PLEKHA3 PLEKHA5 PLEKHH2 PLK2 PLOD2 PLSCR2 PLVAP PLXDC2 PMVK PNO1 PNPLA2 POFUT4 POLA1 POLG POLR1D POLR1H POLR2B POLR2H POLR3A POLR3B POP7 POR POSTN PPA1 PPIB PPIC PPIL2 PPIL3 PPM1H PPM1M PPP1CA PPP1CB PPP1R10 PPP1R14A PPP1R14B PPP1R37 PPP1R9A PPP2R5B PPP3CA PPP3R1 PPP5C PPP6R1 PRC1 PRDM5 PRDX4 PRDX6 PREB PRELID1 PREX2 PRG4 PRIM1 PRKAA1 PRKACB PRKAG2 PRMT1 PRMT5 PRNP PROSER1 PRP4K PRPF18 PRPF38B PRR13 PRRC2B PSD3 PSEN1 PSMA2 PSMA3 PSMB6 PSMB9 PSMC3 PSMC4 PSMC5 PSMD13 PSMD14 PSMD4 PSMD6 PSMF1 PSMG2 PTDSS2 PTGFR PTGS2 PTHLH PTOV1 PTPA PTPN1 PTPN18 PTPN23 PTPRC PTPRZ1 PUM1 PURA PURB PVR PXDC1 PYCARD PYURF QSER1 QSOX1 R3HDM1 RAB11FIP5 RAB12 RAB18 RAB21 RAB22A RAB31 RAB3GAP2 RAB5B RAB6A RAB8A RABAC1 RABEP1 RABGAP1 RABGAP1L RABL6 RAD18 RAD21 RAF1 RALB RAMP2 RAN RANBP1 RANBP2 RANBP6 RAP1A RAP1GDS1 RAPGEF5 RAPGEF6 RARG RARRES2 RASGRP2 RASSF8 RBBP5 RBBP7 RBFA RBM10 RBM28 RBM3 RBM38 RBM39 RBM5 RBM6 RBMS3 RBP1 RBP4 RBPJ RBPMS RC3H1 RCBTB2 RCE1 RCSD1 RECK RER1 REST RETREG2 RETREG3 RFC5 RFXANK RGS1 RGS2 RGS5 RHEB RHEBL1 RHOC RHOG RHOH RHOT1 RICTOR RIF1 RIGI RIN2 RIOK3 RIPOR2 RNASE4 RNASEL RNF10 RNF149 RNF169 RNF170 RNF187 RNF20 RNF5 RNF6 RNF7 RNF8 RNH1 RNPC3 RNPEPL1 ROCK1 ROMO1 RORA RPGRIP1 RPL10A RPL12 RPL13 RPL14 RPL18 RPL18A RPL19 RPL21 RPL24 RPL29 RPL32 RPL36 RPL41 RPL6 RPL7A RPL8 RPLP0 RPP21 RPS19 RPS2 RPS25 RPS27L RPS29 RPS3 RPS4X RPS5 RPS6KA3 RPSA RRAS RRN3 RRP1 RRP1B RRS1 RTP4 RUFY1 RUNX1 RUNX3 RXYLT1 RYK RYR2 S100A6 S100B S1PR2 SACS SAE1 SAFB2 SAP18 SAR1A SAR1B SATB1 SBF2 SCAF1 SCAI SCAND1 SCARA5 SCLT1 SCMH1 SCN1B SCN7A SCPEP1 SCRIB SDC2 SDC3 SDCBP SDCCAG8 SDHAF1 SDHC SEC11A SEC11C SEC23A SEC24C SEC61A1 SEC61A2 SEC63 SEH1L SELENOI SEMA3B SEMA3C SEMA3D SEMA4A SEMA5A SENP1 SENP6 SENP7 SEPHS1 SEPTIN4 SEPTIN6 SERINC5 SERPINE1 SERPINF1 SERPINH1 SERTAD1 SESTD1 SETD5 SF3A3 SF3B1 SFPQ SFRP1 SFRP2 SFXN3 SGCE SGIP1 SGK1 SGK3 SH3BGR SH3BGRL3 SH3GLB2 SH3PXD2B SHC1 SHCBP1 SHOC2 SIAH1 SIL1 SIN3B SKIL SKP1 SLAMF9 SLC12A6 SLC15A3 SLC1A5 SLC25A17 SLC25A20 SLC25A24 SLC25A3 SLC25A39 SLC25A4 SLC25A46 SLC25A5 SLC38A1 SLC39A1 SLC39A14 SLC39A6 SLC40A1 SLC44A1 SLC48A1 SLC4A4 SLC50A1 SLC66A3 SLC6A6 SLC9A6 SLF1 SLFN5 SLIRP SLIT2 SLIT3 SMAD5 SMAD7 SMAGP SMARCA4 SMARCC1 SMARCD3 SMARCE1 SMC1A SMC2 SMC4 SMIM10L1 SMIM12 SMIM14 SMIM19 SMO SMOC2 SMOX SMPD1 SMPDL3A SNAPC4 SNCG SNRK SNRPD2 SNRPE SNRPG SNTA1 SNX1 SNX10 SNX18 SNX2 SNX20 SNX4 SOCS2 SOCS3 SOCS6 SOD1 SOD2 SOD3 SORBS2 SORL1 SOST SOX9 SP4 SPCS1 SPCS3 SPECC1L SPEN SPON1 SPP1 SPPL3 SPRED1 SPRY1 SPRY2 SPTAN1 SPTBN1 SRCAP SRGAP2 SRGN SRI SRP68 SRP72 SRP9 SRPK2 SRPX2 SRRT SRSF7 SSB SSBP2 SSH2 SSR1 SSRP1 SSU72 STAB1 STAG1 STAP1 STARD9 STAT1 STAT3 STAT5A STK17B STK3 STK38 STK38L STMN1 STOM STRADA STRAP STRBP STRIP1 STT3A STT3B STUB1 STX5 STX6 STXBP5 SUB1 SUCLG1 SULF2 SUMO1 SUMO3 SUPT7L SURF4 SUZ12 SVIL SYK SYNE2 SYNPO2 SYPL1 TAB2 TACC2 TAF3 TAF4 TAF5 TAGLN TANK TAOK3 TBC1D12 TBC1D13 TBC1D14 TBC1D23 TBC1D2B TBC1D8B TBCA TBL1X TBXAS1 TCAF1 TCEA3 TCF20 TCF7 TCN2 TCOF1 TDRD3 TEAD1 TECPR2 TECR TEF TENT4B TENT5A TENT5C TERF1 TEX261 TFAM TFG TGFB2 TGFB3 TGFBI TGFBR1 TGFBR3 TGM2 THBD THBS1 THBS2 THBS3 THSD4 THUMPD3 THY1 TIMM17A TIMM50 TIMM8B TIMM9 TIMP1 TIMP2 TINAGL1 TIPARP TK1 TLE4 TLK2 TLNRD1 TLR7 TM9SF3 TMCC1 TMED5 TMEM100 TMEM106B TMEM107 TMEM123 TMEM161B TMEM167B TMEM168 TMEM18 TMEM184B TMEM205 TMEM216 TMEM219 TMEM234 TMEM242 TMEM256 TMEM263 TMEM33 TMEM41B TMEM45A TMEM65 TMEM87B TMEM9 TMEM9B TMSB10 TMSB4X TMX3 TNFAIP1 TNFAIP2 TNFAIP8 TNFRSF11A TNFRSF11B TNFRSF1A TNFSF9 TNIK TNPO2 TNPO3 TNRC6A TNRC6C TNS2 TOB1 TOMM70 TONSL TOP1 TOP2A TOR1A TOR1AIP1 TP53 TPD52 TPGS1 TPI1 TPM1 TPM2 TPM4 TPRKB TPST2 TRAFD1 TRAPPC1 TRAPPC13 TRAPPC6A TRIAP1 TRIM11 TRIM26 TRIM56 TRIP10 TRIP11 TRIP12 TRMT1 TRMT112 TRNT1 TSC22D1 TSC22D3 TSG101 TSHZ1 TSHZ2 TSLIG1 TSPAN11 TSPAN5 TTC38 TTC4 TTF2 TUBA1A TUBA1B TUBA1C TUBGCP3 TUSC1 TUSC3 TUT4 TWF1 TWF2 TWIST1 TWSG1 TXLNA TXNIP UAP1 UAP1L1 UBAP2L UBE2C UBE2E3 UBE2G2 UBE2K UBE2R2 UBE2S UBE2W UBE2Z UBE4B UBFD1 UBL3 UBR2 UCHL3 UCP2 UFL1 UGCG UGDH UGP2 UHMK1 UHRF2 ULK2 UNC13B UPF2 UQCC3 UQCC5 UQCR10 UQCRB UQCRH UQCRQ USO1 USP25 USP48 USP7 UTP14A UTP14C UTRN UVRAG UVSSA VAMP8 VASP VAT1 VBP1 VCAM1 VCAN VCPIP1 VDAC2 VEGFB VGLL3 VKORC1 VLDLR VMP1 VPS13C VPS29 VPS36 VPS39 VPS52 VTI1B VWA5A WAPL WASF2 WASHC1 WBP4 WDFY3 WDR1 WDR12 WDR26 WDR35 WDR44 WDR53 WDR75 WHR1 WNK1 WNT5A WSCD2 WTAP WWP1 XIAP XPO6 XRCC1 XRCC4 XRCC6 XRN1 XYLT1 YBX1 YIF1B YLPM1 YPEL2 YTHDC1 YTHDF1 YTHDF2 YWHAG YWHAH YWHAQ YWHAZ ZBTB20 ZBTB43 ZC3H11A ZC3H13 ZC3H15 ZC3H6 ZCCHC8 ZCRB1 ZDHHC1 ZDHHC20 ZEB2 ZFP36 ZFP62 ZFPL1 ZFYVE21 ZKSCAN3 ZMAT2 ZMAT3 ZMYND11 ZMYND8 ZNF106 ZNF148 ZNF318 ZNF496 ZNHIT1 ZNHIT6 ZRANB1 ZSWIM8 ZUP1 ZYX ZZZ3

Column: jci-134-173448-s014.xlsx-IC9-gene
Genes (1127): AAMDC ABCG2 ABI1 ABR ACAT2 ACIN1 ACLY ACOT13 ACTA2 ACYP1 ADAMTS10 ADIPOR2 ADPRH AFF4 AGO2 AHCYL2 AHNAK AKAP8 AKAP8L AKNA AKR1A1 AKT2 ALG5 ALS2CL ANAPC4 ANKFY1 ANKRD12 ANKRD44 ANP32B ANP32E ANXA2 AP1AR AP1B1 AP3M1 APLP2 APOE APP APPL1 ARAP2 ARF3 ARFGEF1 ARHGAP25 ARHGAP30 ARHGAP4 ARHGAP45 ARHGAP5 ARHGEF3 ARID1B ARID3B ARL4C ARL6IP5 ARL8A ARPC5 ASB13 ASNSD1 ASPN ATAD1 ATF7 ATF7IP ATG101 ATG16L1 ATG4D ATIC ATP11B ATP1B1 ATP2B1 ATP5F1C ATP5MG ATP5MK ATP5PF ATP6AP1 ATP8A1 ATP8B2 ATP8B4 ATRX ATXN1 ATXN2L ATXN7 AUH AVL9 AXIN1 AZI2 BAD BAMBI BANF1 BAZ2A BCAP31 BCAS3 BCL2 BCL9L BCOR BDP1 BET1 BIRC2 BLTP3B BMP2K BMS1 BOLA3 BRD4 BRI3 BRWD1 BSCL2 BSG BST2 BTBD9 BTG2 BZW1 C1D C1GALT1 C1QA C1QB C1QC CAB39L CALR CALU CAMK4 CANT1 CANX CAP1 CAPG CAPN2 CARNMT1 CBX5 CCDC186 CCDC34 CCDC59 CCDC86 CCDC88C CCL3 CCL4 CCL5 CCN2 CCN5 CCND3 CCNG1 CCNG2 CCNK CCNL1 CCPG1 CCR5 CCR7 CCR9 CD2 CD226 CD247 CD274 CD3E CD47 CD48 CD6 CD69 CD74 CD81 CD84 CD8B CD9 CDC123 CDC26 CDC42EP3 CDK2AP2 CDK8 CDKN2AIP CDYL CEBPZOS CELF1 CEP170 CEP350 CEP57L1 CEP68 CERS2 CERT1 CETN2 CFH CHD2 CHIC2 CHMP2A CHMP3 CHSY1 CIRBP CITED2 CIZ1 CKAP5 CKB CLASP2 CLCN3 CLCN4 CLIC4 CLINT1 CLK2 CLNS1A CMA1 CMAS CNBP CNIH4 CNOT3 CNOT6L CNP COL3A1 COMMD4 COPA COPB1 COPE CORO1C COTL1 COX5B COX6A1 COX6B1 COXFA4 CPEB4 CPSF4 CR1L CREBZF CREG1 CRIP2 CRIPT CRLF3 CSNK1G1 CSNK2A1 CSRNP1 CSRP1 CSTF2 CTPS2 CTSC CTSW CUL3 CUX1 CXXC1 CYB5R3 CYBA CYC1 CYRIB CYTH1 CYTH3 DCAF15 DCAF17 DCAF8 DCN DCUN1D1 DDX10 DDX3Y DDX42 DEF6 DEGS1 DEK DENND1B DERA DESI2 DGCR2 DHX15 DHX38 DHX57 DHX9 DIAPH1 DIAPH2 DICER1 DKC1 DNAJB2 DNAJC15 DNAJC2 DNAJC5 DNM1L DNM2 DNTTIP1 DOCK11 DOCK8 DONSON DOT1L DPCD DPM3 DUSP1 DUSP10 DUSP2 DYNLL2 ECH1 ECM1 EEIG1 EHBP1L1 EID1 EIF1B EIF2A EIF2AK1 EIF2S1 EIF4A2 EIF4B EIF4G2 EIF6 ELOC ELP2 EMB EMC2 EMC3 EMSY ENY2 EPB41L2 ERP44 ESYT1 ETFB EXOC6 EXOSC10 F2R FAF2 FAM13B FAM193A FARS2 FAS FASTK FAU FBLIM1 FBXO7 FCER1G FCF1 FCHSD2 FDX1 FDXR FGL2 FILIP1L FIZ1 FKBP2 FKBP4 FMNL1 FMO2 FNBP1 FNDC3A FOS FOSB FOXO1 FOXO3 FSTL1 FTH1 FTL FTO FUCA1 FUNDC2 FYCO1 G3BP1 GABPB1 GALK2 GALNT1 GALNT6 GAPDH GAS7 GATAD1 GATAD2A GCC2 GDI1 GEM GGA1 GGCT GGPS1 GIMAP1 GIMAP8 GLIPR2 GMFG GMIP GNA13 GNAQ GNB2 GNPTAB GOLGA3 GOLGA5 GOLGB1 GON4L GPATCH2 GPBP1 GPR171 GPR183 GPS2 GRAMD2B GRINA GRK2 GSE1 GSN GTF2I GTF3C1 GZMA GZMB H1-0 H2AJ H2AZ1 HACD2 HAUS3 HCST HDAC4 HDDC2 HDGF HDGFL2 HDLBP HECA HELZ HERC2 HIGD1A HIPK1 HLTF HMBOX1 HMGCR HNRNPDL HNRNPH1 HNRNPH2 HNRNPLL HNRNPUL1 HNRNPUL2 HS6ST1 HSD11B1 HSD17B4 HSD17B8 HSPA1A HSPA1B HSPA8 HSPB1 ICE1 IER5 IFI30 IFITM2 IFITM3 IFNAR1 IGFBP4 IGFBP7 IK IKBKB IKZF1 IKZF2 IKZF3 IL10RB IL17RA IL18R1 IL18RAP IL7R ILK IMMP1L IMP4 IMPDH2 ING5 INO80 INPP4A INPP5D INPP5K INTS12 IP6K2 IPO11 IRF2BP1 IRF7 IRF8 IRS2 ISG15 IST1 ITCH ITGA2 ITGAL ITGAM ITGB2 ITK ITPKB IVNS1ABP IZUMO1R JAK2 JAKMIP1 JMY JUN JUND KAT6A KCMF1 KCNN4 KDELR1 KDM2A KDM4B KDM4C KDM5C KHDRBS1 KIF3B KLF13 KLF16 KLF6 KLF7 KLF9 KLHDC2 KLHL9 KLRC2 KLRG1 KLRK1 KMT2C KMT2D KMT2E KPNA1 KRIT1 LACTB LAMB3 LAPTM5 LARP1B LARP4 LCK LCP2 LDAH LEF1 LGALS1 LGALS3 LGALS8 LIG3 LIN54 LMO4 LNPEP LPP LRCH3 LRPAP1 LRRC8C LRRC8D LRRFIP2 LSM3 LSP1 LTB LTN1 LUC7L3 LY6S LY75 LY9 LYRM2 LYST M6PR MACF1 MAEA MAFF MAFK MAK16 MAN1A2 MAN2A1 MAN2B1 MANF MAP1LC3B MAP2K1 MAP2K4 MAP3K3 MAP4K2 MAPK14 MAPKAP1 MAPKAPK2 MARCHF7 MARCKSL1 MARF1 MARK3 MAT2A MAT2B MAU2 MDH2 MDN1 ME2 MED10 MED12 MED19 MED4 MEF2A METTL16 MFGE8 MFSD6 MGAT4A MIB1 MIF4GD MITD1 MKNK2 MLF2 MLX MOB1B MOB3A MPC1 MPHOSPH6 MPND MPRIP MRE11 MRPL12 MRPL24 MRPL30 MRPL37 MRPL38 MRPS14 MRPS24 MRPS33 MRPS34 MRPS5 MRTO4 MSANTD2 MSH2 MSH3 MSL1 MTA2 MTCH2 MTDH MTFR1L MTIF2 MTMR2 MTMR3 MTRF1L MUSTN1 MXD1 MYCBP2 MYH11 MYH9 MYO1G MYO6 MZT1 N4BP2L1 NAA16 NAE1 NAP1L1 NAP1L4 NCOA2 NCOR2 NCR1 NDEL1 NDUFA1 NDUFA12 NDUFA2 NDUFB10 NDUFB4 NDUFB7 NDUFC1 NDUFS8 NDUFV2 NEDD8 NEDD9 NEK7 NEMP1 NFAT5 NFE2L2 NFKBID NFKBIZ NIBAN1 NIN NKG7 NOA1 NOL12 NOP10 NOP56 NOTCH1 NPC1 NPM3 NR1I4 NR4A2 NR4A3 NRIP1 NRP1 NSD1 NSD2 NSMCE4A NT5C3B NUDT3 NUDT4 NUFIP2 NUMB NUP50 NUPR1 NXF1 OAT OGA OLA1 OMA1 OPA1 ORAI2 OS9 OSBPL3 OSGEP OTULIN OTULINL PAF1 PAICS PAK2 PAN3 PANK3 PARK7 PARP1 PARP14 PARP2 PARP9 PCGF5 PCID2 PCIF1 PDCD4 PDCD5 PDE3B PDE4B PDE4D PDIA3 PFDN2 PFKP PGLYRP1 PGM1 PGS1 PHF12 PHF3 PHF6 PHGDH PHKG2 PHRF1 PHYKPL PI16 PIK3C3 PIK3CA PIK3CD PITPNC1 PKP3 PLAC8 PLD3 PLEKHA2 PLEKHA3 PMEPA1 PMM2 POGZ POLR1D POLR1F POLR1G POLR2H POLR3GL POU2F1 PPCDC PPID PPIH PPIL4 PPM1G PPP1CB PPP1CC PPP1R10 PPP1R15A PPP1R35 PPP3CA PPP4R3B PPP6R1 PRF1 PRKAR2A PRKCQ PRKD3 PRKX PRMT7 PRP4K PRPF19 PRPF40A PRPF8 PRPS2 PRR13 PRR14 PRR7 PRRC2A PSAP PSENEN PSMA4 PSMA5 PSMB3 PSMB8 PSMC1 PSMD11 PSMD13 PSMD6 PSTK PSTPIP1 PTDSS1 PTEN PTPN6 PTPRC PTPRE PTTG1IP PUF60 PUM2 PURA PYCARD QDPR QKI QRICH1 RAB10 RAB14 RAB1A RAB22A RAB35 RAB37 RAB5A RAB6A RAB9A RABGAP1L RABGGTB RABL6 RAD17 RAD23A RAF1 RALGAPB RALY RANBP2 RAP2B RAPGEF6 RARRES2 RASAL3 RB1CC1 RBBP7 RBM25 RBM28 RBM3 RBM5 RBMS1 RCOR1 RDX REL REPS1 REST REXO1 RFC1 RGCC RGS1 RGS10 RHOB RICTOR RIPOR2 RNASEL RNF103 RNF121 RNF125 RNF13 RNF14 RNF146 RNF167 RNF220 RNF4 RNF7 RORA RPA1 RPL10 RPL21 RPL24 RPL29 RPL35 RPL36 RPL36A RPL37 RPL38 RPL39 RPL41 RPL8 RPN1 RPN2 RPS10 RPS11 RPS20 RPS21 RPS26 RPS27A RPS28 RPS29 RPS4X RPS6KA1 RPS8 RRAD RRAS2 RRP1 RSRC2 RSRP1 RTF1 RUVBL1 S100A10 S100A13 S100A4 S100A6 S1PR1 S1PR4 S1PR5 SAMD9L SAMSN1 SASH3 SCAF11 SCAF8 SCLT1 SCYL1 SCYL2 SDF2L1 SEC11A SEC31A SEC61A1 SECISBP2L SEL1L SELENOF SELENOP SELL SENP1 SENP2 SEPHS2 SEPTIN11 SEPTIN9 SERPINB9 SERPINE2 SERPINF1 SERPINH1 SESN3 SETD1B SETD5 SF1 SF3B1 SFRP2 SGK1 SGK3 SGTA SH2D2A SH3BP5 SIKE1 SLAMF6 SLC12A7 SLC16A6 SLC25A17 SLC38A2 SLC39A1 SLC44A2 SLC5A3 SLCO3A1 SMAD3 SMAD4 SMARCA2 SMARCA5 SMC4 SMC6 SMCHD1 SMCO4 SMIM19 SMNDC1 SMU1 SNAPC3 SNX18 SNX4 SOCS3 SOCS4 SOD1 SOX4 SP3 SPAG7 SPCS1 SPG7 SPHK2 SPN SPRYD3 SPTAN1 SPTLC1 SRP72 SRP9 SRRT SRSF10 SRSF5 SSRP1 STAP1 STAT1 STAT4 STIM1 STIP1 STK32C STK4 STRN3 STX7 STX8 STXBP5 SUCLG2 SUCO SUDS3 SUMO1 SUN2 SURF1 SURF6 SUZ12 SWI5 SYNCRIP SYTL2 SYTL3 TACC2 TAF12 TAF15 TAF7 TAGLN TAOK1 TATDN2 TBC1D10B TBC1D10C TBC1D20 TBC1D2B TBC1D4 TBCEL TBCK TBL3 TCP1 TECR TES TESC TET2 TFRC TGFBR2 TGS1 THAP11 THAP3 THEMIS THOC1 THRAP3 TIMM13 TIMM44 TIMP2 TIPE2 TLNRD1 TM6SF1 TMED7 TMEM126A TMEM176A TMEM176B TMEM208 TMEM214 TMEM238 TMEM256 TMEM258 TMEM50A TMEM80 TMEM87A TMOD3 TNFSF12 TNRC6C TNS1 TOB1 TOMM34 TOMM40 TOMM5 TOMM70 TOP2A TOPORS TOX TPI1 TPM1 TPM2 TPR TRAF2 TRAPPC1 TRAPPC5 TRAPPC8 TRIM11 TRIM44 TRIM56 TRIM65 TRIP11 TRMT10C TRMT11 TRMT6 TRNAU1AP TSC22D3 TSPAN14 TSPYL1 TSR3 TTC13 TTC14 TTC19 TTC3 TTC4 TTC7A TTLL3 TUBA1B TUBB2A TUBGCP3 TUT7 TXN TXNDC15 TYROBP UBA1 UBA52 UBAP2L UBE2N UBE2Q1 UBE2S UBE2V2 UBL5 UBP1 UBR2 UBR4 UBXN6 UGGT1 UNC119 UPF2 UQCR10 UQCRH UQCRQ USE1 USP25 USP34 USP48 USP9X USPL1 UTP14A UTP23 UVSSA VCP VCPIP1 VGLL4 VMP1 VOPP1 VPS13B VPS13C VPS37B VPS39 VPS41 VPS4B VPS53 WAS WDR26 WHAMM WLS WRN WWP1 XPOT XRCC4 YEATS4 YTHDC1 YTHDF1 ZBP1 ZBTB21 ZBTB38 ZBTB44 ZBTB7A ZC3H12A ZCCHC10 ZDHHC21 ZDHHC3 ZEB1 ZEB2 ZFAND6 ZFHX2 ZFP1 ZFP36L1 ZFP91 ZFTRAF1 ZGPAT ZMAT2 ZMYM4 ZNF292 ZNRF2 ZRANB1 ZRSR2
